Paper: PMC2648737
Source: Rummagene, which extracts columns of genes from supplementary tables. Genes are given as human symbols even where the study used another organism, and not in the table's order.

Column: 1471-2105-10-S1-S19.nxml--Gene_Symbol
Caption: [3], our final selected gene set consists of the 7 genes (TSPYL5, NMU, CA9, AGTPBP**1**)  Our set of 7 genes selected by majority voting and ordered by area under ROC curveTSPYL5NMUCA9AGTPBP1LIN9ASPMDIAPH1
Genes (7): NMU ASPM CA9 LIN9 DIAPH1 TSPYL5 AGTPBP1
